Gene lists read by software from the paper's tables and supplementary files (Rummagene). Names were converted to human gene symbols, whatever the organism studied; row order is not kept.

Genes (6): IL10 TNF IL4 IL7 IL2 IL27
Column: 40120_2018_Article_120.nxml--Cytokine
Caption: GM-CSF expression is also regulated by a number of cytokines, as shown in Table **2**  Major cytokines that regulate granulocyte-macrophage colony-stimulating factor productionIL-2IL-12IL-23IL-4IL-10TGF-βIFN-γIL-27IL-1βTNFIL-7

Paper: PMC6534644
